Source: Rummagene, which extracts columns of genes from supplementary tables. Genes are given as human symbols even where the study used another organism, and not in the table's order.

Genes (8): MYBPC3, SCN5A, MYH7, LDB3, DSP, MYH6, SGCD, TTN
Column: 41392_2023_1434_MOESM1_ESM.docx-1-Gene
Caption: seven of the upregulated circulating miRNAs were encoded by KSHV, in which only one, kshv-miR-K**1**  Supplementary Material

Genes (11): OAS3, IL1R1, OAS1, MX1, IRF7, TLR2, RSAD2, GAPDH, IFIT1, OAS2, IFIT3
Column: 41392_2023_1434_MOESM1_ESM.docx-14-Gene_name
Caption: seven of the upregulated circulating miRNAs were encoded by KSHV, in which only one, kshv-miR-K**1**  Supplementary Material

Genes (10): IFIT3, PECAM1, IFIT1, GAPDH, OAS3, MX1, OAS2, RSAD2, CD9, OAS1
Column: 41392_2023_1434_MOESM1_ESM.docx-15-Antibody
Caption: seven of the upregulated circulating miRNAs were encoded by KSHV, in which only one, kshv-miR-K**1**  Supplementary Material

Paper: PMC10250357
